Paper: PMC3356938
Gene lists read by software from the paper's tables and supplementary files (Rummagene). Names were converted to human gene symbols, whatever the organism studied; row order is not kept.

Column: PPAR2012-174932.nxml--Gene
Genes (7): ACSL1, PPARA, UGT8, GAPDH, FABP1, ARSA, GALC
